Paper: PMC7552256
Gene lists read by software from the paper's tables and supplementary files (Rummagene). Names were converted to human gene symbols, whatever the organism studied; row order is not kept.

Column: animals-10-01590.nxml--Items
Caption: mucosa, no significant change was observed in the colonic mucosa at the 1st phase (**Table 7**)  The mRNA expression level of the amino acid transporter and sensing gene in the colonic mucosaControlDay 28mGluRPLCβ2GPRC6APAT1PAT2SNAT2GCN2MAP4K3PIK3C3S6K1Day 56
Genes (7): SLC36A2 SLC38A2 RPS6KB1 GPRC6A PIK3C3 MAP4K3 EIF2AK4
